Paper: PMC5705733
Source: Rummagene, which extracts columns of genes from supplementary tables. Genes are given as human symbols even where the study used another organism, and not in the table's order.

Column: 11948_2016_9858_MOESM1_ESM.docx-1-Figure_number
Caption: Supplementary material 1 (DOCX 1478 kb)
Genes (13): C3, NUCLEOLIN, C5, C6, SUPT20H, C12orf57, C9, TBL1XR1, BBS9, C2, PLAC8, C7, C4A
